Paper: PMC12561415
Source: Rummagene, which extracts columns of genes from supplementary tables. Genes are given as human symbols even where the study used another organism, and not in the table's order.

Column: ADVS-12-e06883-s001.xlsx-Table_S7-Table_S7_Summary_of_Pathway_Enrichment_Analysis_Based_on_Differentially_Expressed_Genes
Genes (15): ACSS2, ANGPTL4, CLDN18, CYP2J2, DERL3, DTX4, FASLG, JAM3, MICB, MOCS1, PLA2G2A, PLCD1, PSMB9, SEMA6B, WNT3A

Column: ADVS-12-e06883-s001.xlsx-Table_S10-Unnamed_3
Genes (40): AATF, ACSBG1, ACSS2, ALDOA, BMS1, CBX4, CDKN2AIP, CHGA, CMAS, CPSF7, DDX54, DGCR8, DHX57, EEF1G, EIF2AK2, EPS8L3, FAM120B, GLYR1, HSPE1, KHDRBS3, LGALS1, LLPH, MACROH2A2, MRPL11, NHP2, NIPSNAP1, NOSIP, PFN1, PGAM5, PTRH1, RANBP2, RBMXL1, RPS21, RRP15, RTKN, S100P, SRP72, UTP11, ZC3H4, ZNF24
